Gene lists read by software from the paper's tables and supplementary files (Rummagene). Names were converted to human gene symbols, whatever the organism studied; row order is not kept.

Genes (24): IL9 CCL27 KITLG IL4 TNFSF10 CCL2 MIF LIF CCL5 IL3 IL13 IL1RN IL2 IL7 CXCL9 IL17A IL10 IL18 IL15 CCL7 CXCL10 HGF IL5 IL6
Column: Data_Sheet_1.docx-2-Blood_marker
Caption: data and blood markers as well as a quantitative chest CT scan (DICOM files; **Supplementary Figure 1**)  Click here for additional data file

Paper: PMC10228825
